Paper: PMC9664926
Gene lists read by software from the paper's tables and supplementary files (Rummagene). Names were converted to human gene symbols, whatever the organism studied; row order is not kept.

Column: jir-15-6275.nxml--Immune_Cells
Caption: of CTSZ with other immune cell gene biomarkers reported in previous studies was explored (**Table 2**)  Association of CTSZ Level with Immune Cell Gene BiomarkersCorCD8+ T cellCD8BT cell (general)CD3ECD2B cellCD79AMonocyteCD115 (CSF1R)TAMCD68IL10M1 MacrophageIRF5COX2 (PTGS2)M2 MacrophageVSIG4MS4A4ANeutrophilsCD11b (ITGAM)CCR7Natural killer cellKIR2DL3KIR2DL4KIR3DL1KIR3DL2KIR3DL3KIR2DS4Dendritic cellHLA-DQB1HLA-DRAHLA-DPA1BDCA-1 (CD1C)BDCA-4 (NRP1)CD11c (ITGAX)Th1STAT4STAT1IFN-γ (IFNG)TNF-α (TNF)Th2STAT6STAT5AIL13TfhIL21Th17IL17ATregCCR8STAT5BTGFb (TGFB1)T cell exhaustionCTLA4LAG3TIM-3 (HAVCR2)GZMB
Genes (32): KIR2DL3, CCR8, VSIG4, IL21, HLA-DRA, STIM1, IL17A, IL13, CTLA4, CD3E, GZMB, MS4A4A, STAT5B, CD8B, LAG3, STAT4, HLA-DPA1, CD2, CD79A, STAT5A, CCR7, CD68, STAT6, KIR3DL2, HLA-DQB1, KIR2DL4, KIR2DS4, IRF5, KIR3DL1, STAT1, IL10, KIR3DL3
